Paper: PMC12685885 (part 1 of 13)
Source: Rummagene, which extracts columns of genes from supplementary tables. Genes are given as human symbols even where the study used another organism, and not in the table's order.

Column: Table1.xlsx-Table_S6-F1
Genes (15): ACP3, CCL4, CCL5, CD69, CXCR4, HLA-DRA, KLK2, KLK3, KRT18, LCP1, NPY, PTPRC, SPINT2, SRGN, TNFAIP3

Column: Table1.xlsx-Table_S6-F2
Genes (15): ACTB, ANXA1, CCL2, CCN1, CCN2, CEBPD, DUSP5, IL6, KLF6, KRT17, NCOA7, NFKBIA, PTGS2, TAGLN, TNXB

Column: Table1.xlsx-Table_S6-F3
Genes (15): BMP5, CES1, CHRDL1, FXYD1, IGF1, MDK, MMP23B, MYLK, NELL2, PAGE4, PCOLCE2, RAMP2, SCN7A, SMOC1, SPOCK3

Column: Table1.xlsx-Table_S6-F4
Genes (13): ABCA6, ABLIM1, ADRA2C, CCDC69, CLMN, COL21A1, CRABP2, GPR157, HPSE2, IFITM1, IRS1, SFRP4, VAC14

Column: Table1.xlsx-Table_S6-F5
Genes (14): AOC3, CIPC, CPSF1, FGD1, FMO3, ICA1, IPO13, ITGBL1, MZT1, NAPEPLD, PDE8A, SDAD1, SLC12A4, UBFD1

Column: Table1.xlsx-Table_S6-M1
Genes (15): ADIRF, BCAM, CASQ2, DSTN, MYH11, MYL6, MYL9, MYOCD, NET1, NRIP2, PHLDA2, PLN, RERGL, TAGLN, TPM2

Column: Table1.xlsx-Table_S6-M2
Genes (14): AGT, DYNLT3, GPR20, HIGD1B, HOPX, ITM2B, MGP, ODAD3, PGF, SERPINI1, SGMS2, SLIT3, SOD3, WFDC1

Column: Table1.xlsx-Table_S6-M3
Genes (15): ABCC9, C1R, C1S, CFD, CSGALNACT1, FHL2, GGT5, HGF, IGFBP3, IGFBP5, LTBP4, NBL1, NR2F1, RARRES2, STEAP4

Column: Table1.xlsx-Table_S6-M4
Genes (15): CCL4, CCL5, CD52, CD69, CD74, CLDN4, CXCR4, HLA-DPA1, HLA-DRA, LCP1, PTPRC, S100A10, SPINT2, TNFAIP3, TNFSF10

Column: Table1.xlsx-Table_S6-M5
Genes (15): ABCA8, CCDC102B, COL1A2, COL3A1, COL4A1, COL6A3, CYGB, FABP5, LAMA2, LAMB1, LAMC3, LPL, SEPTIN11, SPARC, THY1

Column: Table1.xlsx-Table_S9-Aparicio_Prostate_Fibroblast
Genes (39): ANXA5, APOD, B2M, C11orf96, C1R, C1S, CD63, CFD, COL6A2, DCN, EEF1A1, EIF1, EMP3, FBLN1, FGFR1, FTH1, FTL, GEM, HLA-A, IGFBP5, IGFBP7, LGALS1, LTBP4, LUM, MFAP4, MGP, MMP2, MT2A, PLPP3, PTN, S100A6, SELENOM, SERPINF1, SERPING1, SPARCL1, TFPI, TIMP1, VIM, WNT2

Column: Table1.xlsx-Table_S9-Aparicio_Prostate_Fibromyocyte
Genes (38): ACTA2, ACTB, ACTG2, CALD1, CASQ2, CKB, CNN1, COX6C, COX7A1, COX7C, CRYAB, CSRP1, DES, DSTN, FHL1, FLNA, HSPB1, IGFBP7, LGALS1, LPP, MED1, MYH11, MYL6, MYL9, MYLK, PALLD, PPP1R14A, RERGL, RGS5, RPL41, SMTN, SPARCL1, SPEG, TAGLN, TMSB4X, TPM1, TPM2, TPPP3

Column: Table1.xlsx-Table_S9-Aparicio_Prostate_Myofibroblast
Genes (39): ABCC9, ADAMTS4, ADIRF, B2M, BGN, C11orf96, CALD1, COL6A2, CRISPLD2, EEF1A1, EIF1, EPAS1, FAU, FTH1, GAPDH, GJA4, GUCY1A2, HIGD1B, IFITM3, IGFBP7, KCNJ8, LGALS1, LURAP1L, MFGE8, MT1A, MT2A, MTHFD2, MYL9, PTH1R, PTMA, RGS5, S100A6, SLC25A6, SPARCL1, STEAP4, TAGLN, TIMP3, TMSB4X, TPM2

Column: Table1.xlsx-Table_S9-Apostolov_PRAD_CAFs_IFN
Genes (79): ABCA9, ADCYAP1R1, ADGRG2, ADH1B, AJAP1, ASPN, ATP10A, BICC1, C4B, CCL11, CCL13, CCNA1, CDO1, CLEC1A, CMPK2, COL4A3, CSMD3, CXCL10, CXCL11, DIRAS3, FAM20A, FNDC5, GPC3, GRIP2, HERC6, HIPK4, HSD11B1, HTRA3, IDO1, IFIT1, IFIT2, IFIT3, IGFN1, IHO1, JCAD, KCNT2, KIAA1755, LONRF2, LRCOL1, MAPK15, MCOLN3, MEIS3, MFAP5, MXRA5, NDST4, NOX4, OAS1, OAS2, OAS3, OASL, OMD, OR52H1, PCDH19, PDGFRA, PDGFRL, PDZRN4, PI16, PITX3, PPP1R27, PTGFR, RSAD2, RTP4, SAMD11, SHISA3, SLC22A11, SLFN12L, SMIM10L2A, SVEP1, TAC1, TCEAL5, TENM2, THBS4, TRIL, USP18, VIT, WASF1, XPNPEP2, ZMAT4, ZNF223

Column: Table1.xlsx-Table_S9-Apostolov_PRAD_NPF_like
Genes (94): ABCA8, ADCY5, ADRA2C, ANO4, ATRNL1, BMP5, C1QTNF7, CACNA1D, CD248, CDH10, CES1, CHGB, CLMP, CNTFR, CNTN1, COL13A1, CORIN, CYGB, DACH1, DIO2, DKK1, DPT, ECM1, EDNRA, EFEMP1, EMILIN1, EPHA3, EPHA7, F10, FAIM2, FOXF1, FOXF2, GPC6, GSTM5, HHIP, HOXA11, HOXA13, HOXD13, HSD11B1, HSPB6, HTRA3, ISL1, ISLR, LAMC3, LRRN4CL, LSAMP, MFAP2, MKX, MMP2, MMP23B, MRC2, MRGPRF, MXRA5, NDNF, NELL2, NKD2, NRK, NUDT10, OLFML1, OLFML3, PAGE4, PAMR1, PAPPA, PCDH18, PCOLCE2, PDE3B, PDGFRA, PGR, PID1, PRRX2, PTGER2, RGN, ROBO2, RORB, RPRM, RYR2, SAMD11, SEMA3E, SFRP2, SMOC1, SPOCK3, SPON1, SRD5A2, STRA6, TCF21, TMEM119, TMEM132C, TRHDE, TRPC4, TWIST1, TWIST2, UNC5B, WNT2, WNT4

Column: Table1.xlsx-Table_S9-Apostolov_PRAD_pnCAFs
Genes (95): ABCA10, ABCA6, ABCA8, ABCA9, ACADL, ADGRD1, ADH1B, ADH1C, AKR1C2, ALLC, ANGPTL5, ANGPTL7, ATP1A2, BHMT, BHMT2, BICC1, BMP3, BMP7, BNC2, CAPN6, CDH19, CDO1, CHRDL1, CILP, CLDN1, COL21A1, COL28A1, COL9A3, CRISPLD1, DAAM2, DLEU7, EBF2, EMILIN3, ENPP6, ENTPD2, FGFBP2, FLRT2, FMO2, FOXD1, FOXD2, FOXP2, FOXS1, FZD2, GLI1, GPC3, INHBA, ITGBL1, JCAD, KANK4, LAMA2, LCNL1, LRRN4CL, MEOX2, MFAP5, MRAS, OGN, OMD, P2RY14, PAPLN, PCDH19, PCDH8, PDE1A, PDGFRA, PDGFRL, PDZRN4, PEAR1, PI16, PKDCC, PLK5, PODN, PODNL1, PTPN5, PWWP3B, RAB3IL1, RFLNA, RGS6, SBSPON, SCARA5, SFRP5, SHISA3, SHISA6, SHOX2, SLC22A3, SLC6A13, SLCO1C1, SMO, SOX8, SRPX2, TBX18, TENM2, THBS4, TNNC1, VIT, WFDC1, WNT6

Column: Table1.xlsx-Table_S9-Apostolov_PRAD_SMC
Genes (94): ACAN, ACTG2, ADCY5, ADRA2A, AGT, ANO1, AOC3, ATP1A2, AVPR1A, BRSK2, CABP1, CACNA1H, CAP2, CASQ2, CCDC3, CDH6, CKMT2, CNN1, COX4I2, COXFA4L2, CPM, CSDC2, CSPG4, DACT3, DGKG, EFHD1, ESAM, FAM162B, FHL5, FILIP1, FOXC2, FRK, GJA4, GJC1, GPR20, GUCY1A2, HACD1, HAPLN2, HEY2, HIGD1B, HRC, HSPB7, HTR1F, INPP4B, IRAG1, ITGA7, ITGA8, ITIH3, JPH2, KCNA5, KCNAB1, LDB3, LGI4, LINGO1, LMOD1, LRRC10B, MAP3K7CL, MRGPRF, MYH11, MYOCD, MYOM1, NFASC, NKD1, NPY1R, NRGN, NRIP2, NTF3, NTRK3, PCP4, PDE1A, PDE3A, PIP5K1B, PLN, PRPH, RASL12, RBM24, RBPMS2, RCAN2, RERGL, RGS6, SCN3A, SEPTIN4, SGCA, SLC2A4, SLC38A11, SLC6A1, SPEG, SRL, SUSD5, TBX2, TCF15, TRNP1, USP2, WFDC1

Column: Table1.xlsx-Table_S9-Apostolov_PRAD_SMC_like
Genes (96): ABCC9, ACTG2, ADAMTS5, ADCY5, ADGRF5, ADH1B, ADRA2A, ADRA2C, AGT, ALKAL2, ANGPT1, ANO1, AOC3, ARHGEF17, AVPR1A, C1QTNF1, CA3, CACNA1H, CACNB2, CCL19, CCL21, CH25H, CLEC3B, CLSTN2, CNN1, CNR1, COX4I2, DES, DMD, DPT, ECRG4, EDNRA, EFEMP1, EFHD1, F10, FAM162B, FGF13, FHL5, FOXC2, FOXF1, FZD10, GATA6, GJA4, GJC1, GLIS1, GUCY1A2, HMCN2, HRC, HSPB6, INPP4B, IRAG1, ISL1, ITGA8, KCNJ8, KCNK3, KCNT2, KIAA0408, LDB3, LGI4, LMOD1, MAOB, MASP1, MKX, MMP23B, MRGPRF, MYH11, MYOCD, NDNF, NTF3, PCOLCE2, PCP4, PENK, PGR, PLN, PPP1R14A, PRKG1, PRRX2, PRUNE2, RBPMS2, RCAN2, RERG, RGN, RSPO2, RYR2, SAMD11, SFRP2, SGCA, SGIP1, SMOC1, SMOC2, SMTNL2, SPEG, SPOCK3, SSTR2, TCF21, TMEM119

Column: Table1.xlsx-Table_S9-Apostolov_PRAD_uniCAFs
Genes (99): ABCA9, ABCC9, ADAM33, ADAMTS2, ADH1B, AGTR1, AHNAK2, ALDH1A2, ANGPTL2, ANK2, AOX1, ASPN, BICC1, BMPER, C1QTNF7, CCN5, CD248, CD34, CHRDL1, CILP, CLMP, CNTFR, COL12A1, COL4A4, COLGALT2, CPXM1, CPXM2, DCLK1, DPT, EBF3, ECM2, EFEMP1, ESR1, EYA1, FAP, FIBIN, FOXP2, GAS1, GDF10, GREB1L, GREM1, GSTM5, GXYLT2, HSD11B1, HSPB6, HTRA3, IGDCC4, ISLR, ITGBL1, LOX, LRRN4CL, LTBP2, MASP1, MEDAG, MEIS1, MFAP2, MFAP5, MMP23B, MRC2, MXRA5, MYOC, NAV3, NOX4, OGN, OLFML1, OLFML3, OMD, PAMR1, PCDH18, PCOLCE2, PDGFRA, PDGFRL, PDZRN4, PI16, PODN, PTGFR, PTGIS, PTHLH, PTPRD, RIMS2, RIMS4, SCARA5, SERTM1, SFRP2, SHC3, SIX2, SLIT3, SLITRK4, SSC5D, SVEP1, THBS2, THY1, TIPE3, TMC3, TMEM119, TNXB, VIT, XG, ZFHX4

Column: Table1.xlsx-Table_S9-Apostolov_PRAD_whCAFs
Genes (97): ABCA10, ABCA9, ADAM12, ADAMTS12, ADAMTS14, ADAMTS2, ADRA2A, ASPN, BICC1, BMPER, BNC2, CACNA1E, CAPN6, CD248, CDH11, CFI, CH25H, CHI3L1, CILP, CLMP, COL11A1, COL21A1, CPXM1, CXCL14, DACT1, DCLK1, DCX, DDIT4L, DKK2, DNM1, DPT, EBF2, EMILIN1, EPHB2, FAM20A, FAP, FLRT2, FMO1, FNDC1, FREM1, GJB2, GLI1, GLI2, GUCY1B1, GXYLT2, HAS1, HAS2, IGDCC4, IGFN1, KCNK2, LOX, LRRC17, LRRC71, MEDAG, MEOX2, MFAP5, MRC2, MXRA5, NFATC4, NID2, NRK, NRXN2, NTRK1, OGN, OLFML2B, OMD, PCDH18, PDGFRA, PDGFRL, PDPN, PEAR1, PKDCC, PLA2G2A, POSTN, PPFIA2, PTCH2, PTGFR, RAB3IL1, SCG5, SFRP2, SFRP4, SHOX2, SLIT3, SPON1, SRPX2, SVEP1, TBX18, TDO2, TENM4, THBS2, THBS4, THY1, TMEM119, TSPAN11, TWIST1, VIT, ZFHX4

Column: Table1.xlsx-Table_S9-Barnett_PanTissue_aorta_coronary_smc
Genes (491): ACTA2, ACTG2, ACTN1, ADARB1, ADGRE5, ADH1B, ADH5, ADI1, ADIRF, AEBP1, AGL, AHNAK, AKR1C1, AKR1C3, ALCAM, ALDH2, ALDH3A2, ANGPT1, ANKH, ANKRD35, ANTXR1, ANTXR2, ANXA1, ANXA4, ANXA6, APLP2, APOOL, ARHGAP10, ARHGEF17, ARHGEF26, ARHGEF9, ARL3, ARL6IP5, ASPN, ATL3, ATP6AP2, AVEN, BAG2, BASP1, BBLN, BGN, BLVRB, BPNT2, C11orf96, C12orf57, C12orf75, C1QTNF1, C1R, C1S, C1orf122, CALD1, CALM3, CALU, CARMIL1, CAVIN3, CBR1, CBX6, CCDC107, CCDC6, CCND2, CCNI, CD151, CD302, CD63, CD81, CDC37L1, CDH11, CDH13, CDH2, CDK2AP1, CDK5RAP2, CELF2, CFAP36, CFH, CFL2, CHLSN, CHPF, CHPT1, CLIC4, CLIP1, CLU, CMPK1, CNN1, CNN2, COL14A1, COL18A1, COL1A1, COL1A2, COL21A1, COL3A1, COL4A2, COL5A2, COL6A1, COL6A2, COL8A1, COPRS, COPZ2, COXFA4, CPED1, CPQ, CPXM2, CREB3L2, CRISPLD1, CRLF1, CRTAP, CRYAB, CSPG4, CSRP1, CST3, CTDSPL, CTPS1, CTSD, CTSF, CTSZ, CUX1, CYB5R3, CYBRD1, CYFIP2, DAAM1, DACT3, DAP, DDR2, DEXI, DIAPH2, DIXDC1, DKK3, DMD, DNAJC21, DRAP1, DSEL, DST, DSTN, DYNLT3, ECM2, EDIL3, EFEMP1, EFEMP2, EFHD1, EID1, ELN, EMILIN1, EMP3, ENAH, ENDOD1, ENO1, EPDR1, EPS8, ERLEC1, EVA1B, EVI5, EXT1, FAM114A1, FAM162A, FAM89B, FBLIM1, FBLN1, FBLN5, FBN1, FBXO32, FEZ1, FGL2, FHL1, FIBIN, FILIP1L, FKBP10, FLNA, FMO2, FMOD, FN1, FOXC1, FOXC2, FRZB, FSTL1, FSTL3, FTL, GADD45A, GALNT2, GAS6, GEM, GFPT1, GLG1, GLIPR1, GLT8D2, GMDS, GNG12, GOLM2, GPC1, GPNMB, GPX4, GPX8, GSTM3, GSTP1, GTF2H5, GUCY1A1, GULP1, H2AJ, HABP4, HACD1, HCFC1R1, HDDC2, HDLBP, HEBP2, HIGD1A, HK1, HMCN1, HSPB6, HSPB7, HTRA1, ID4, IGFBP2, IGFBP5, IGFBP6, IGFBP7, ILK, INHBA, INMT, IRAG1, IRS2, ISCU, ISLR, ITGA10, ITGA11, ITGA8, ITGAV, ITGB1, ITGB5, ITGBL1, ITPR1, ITPRIPL2, KANK1, KANK2, KCNK15, KCNK6, KCNMA1, KCNMB1, KCTD9, KIF5B, KLHL42, LAMA2, LARP6, LDAF1, LDHA, LDOC1, LGALS1, LGALS3BP, LIMS1, LMO7, LMOD1, LOXL1, LPP, LRP1, LRP10, LRPAP1, LRRC17, LTBP1, LTBP2, LTBP3, LTBP4, MAOA, MAP1B, MAP2K2, MAP9, MARVELD1, MBD2, MBNL1, MDH1, MEDAG, METTL5, MFAP4, MFGE8, MGP, MIA3, MICAL2, MORF4L2, MPC2, MPG, MRAP2, MRPL23, MRPL34, MRPL51, MRPS6, MSC, MSRB2, MSRB3, MTHFD1L, MXI1, MXRA7, MXRA8, MYH10, MYH11, MYL9, MYLK, MYO1D, MZT2B, NAV2, NCS1, NDUFS5, NENF, NEXN, NFIA, NFIC, NFIX, NME4, NNMT, NOTCH2, NOTCH3, NPNT, NPTN, NSA2, NT5DC1, NT5DC2, NTRK3, NUPR1, OGN, OMD, P4HA2, PALLD, PAM, PARK7, PARVA, PAWR, PBXIP1, PCDH7, PCGF5, PCOLCE2, PCYOX1, PDAP1, PDE3A, PDE4DIP, PDE5A, PDGFA, PDGFD, PDGFRA, PDGFRB, PDK3, PDLIM2, PDLIM3, PDLIM7, PEBP1, PFN2, PID1, PIK3R1, PJA2, PKD2, PKM, PLAC9, PLIN3, PLN, PLP2, PLS3, PLXDC2, PMEPA1, PMM1, PPP1CB, PPP1R12B, PPP1R14A, PPP1R14B, PPP1R3C, PPP1R7, PRDM6, PRELP, PRKG1, PRNP, PRRX1, PRRX2, PRSS23, PRUNE2, PSMC5, PTGIS, PTMS, PURA, PXDC1, PYGB, QSOX1, RAB31, RAB34, RAB4A, RABAC1, RABGAP1, RAMP1, RCAN2, RCN3, RERG, RGS5, RHOD, RHOQ, ROCK1, RPL23, RPL36AL, RPS27L, RRAS, S100A4, S100A6, SAMHD1, SBDS, SCARA3, SCPEP1, SCRG1, SCUBE3, SDC2, SEC31A, SELENOM, SERPING1, SESN3, SESTD1, SGCA, SGCB, SHISA4, SHROOM3, SLAIN2, SLC25A3, SLC25A4, SLMAP, SMIM14, SMOC2, SNF8, SNTA1, SNX18, SNX7, SNX9, SOD3, SORBS1, SORT1, SPARC, SPEG, SPINT2, SSPN, SSR4, STK38L, STUB1, SUGCT, SULF1, SUN2, SURF1, SUSD5, SVIL, SYNPO, SYNPO2, TAGLN, TALDO1, TC2N, TCEAL1, TCEAL3, TCEAL4, TENT5A, TGFB1I1, TGM2, THBS2, TIMP1, TIMP2, TKT, TLN1, TMED10, TMED4, TMED7, TMEM106C, TMEM130, TMEM167A, TMEM47, TMEM98, TNFRSF11B, TNFRSF12A, TNFSF12, TNS1, TNS3, TOMM20, TOMM7, TPM1, TPM2, TPM4, TSPO, TTC3, TTLL7, TWIST1, TWSG1, TXNRD1, UBE2M, UGP2, USO1, VCAN, VCL, VEGFB, VIM, VKORC1, WFDC1, YAP1, ZCRB1, ZFHX3, ZMAT3, ZNF106, ZNF704

Column: Table1.xlsx-Table_S9-Barnett_PanTissue_art_smc
Genes (486): A1BG, ACTA2, ACTB, ACTG2, ACTN1, ADAMTS1, ADCY3, ADCY5, ADI1, ADIRF, AEBP1, AKAP1, AKAP6, ANAPC16, ANGPT1, ANGPTL1, ANTXR1, ANXA6, AOC3, ARHGAP10, ARHGAP6, ARHGEF10L, ARHGEF17, ARHGEF25, ARID5B, ARL3, ARPC1A, ATF3, ATP1A2, ATP1B2, ATP1B3, AVPR1A, AXL, BCAM, BCL6, BGN, BRSK2, BTG2, C11orf96, C12orf75, C1QTNF1, C1QTNF2, CABIN1, CACNA1A, CACNA1C, CACNA1H, CACNB2, CALD1, CALM2, CALM3, CAMK2G, CAMK2N1, CAMTA1, CAP2, CARMIL1, CASQ2, CAVIN3, CBX6, CCDC107, CCDC3, CCNH, CCNI, CD164, CDH6, CEBPB, CETN2, CFL2, CHCHD10, CHLSN, CHMP4A, CISD3, CKB, CKMT2, CLMN, CNN1, CNN2, COBLL1, COL14A1, COL18A1, COL27A1, COL6A1, COL6A2, COX14, COX20, COX4I2, COX7A2, COX8A, COXFA4, COXFA4L2, CPE, CPED1, CPM, CREM, CRIP1, CRISPLD2, CRTC3, CRYAB, CSDC2, CSPG4, CSRP1, CSRP2, CTDSPL, CTNNA3, CYCS, CYSTM1, DAAM2, DACT3, DBNDD2, DCN, DCXR, DDR2, DENND2B, DES, DGKB, DGKG, DIXDC1, DMD, DMPK, DOCK8, DSTN, DTNA, DYNC1I1, DYNLT1, EBF1, ECHDC2, ECM2, EDIL3, EDNRA, EFHD1, EGFLAM, EGR1, ELL2, EMD, ENAH, EPS8, ESD, F10, FABP3, FADS3, FAM107B, FAM162B, FAT1, FBXO32, FHL1, FHL3, FHL5, FILIP1, FILIP1L, FKBP5, FLNA, FLNC, FMC1, FOS, FOXC2, FRY, FRZB, FXYD1, GADD45A, GADD45B, GADD45G, GAMT, GEM, GJA4, GJC1, GPR20, GPRC5C, GPX3, GRIP2, GSTM3, GUCY1A1, GUCY1B1, H2AJ, HACD1, HADH, HCFC1R1, HDDC2, HES4, HEY2, HEYL, HIGD1B, HMGN2, HOMER1, HRC, HRH2, HSPB1, HSPB2, HSPB6, HSPB7, HSPB8, HYI, IAH1, ID4, IGFBP5, IGFBP6, IGFBP7, ILK, INAFM1, INPP4B, INPP5A, IRAG1, IRS2, ISYNA1, ITGA7, ITGA8, ITIH3, ITIH5, ITM2C, JADE1, JAG1, JPH2, JUNB, KANK2, KCNA5, KCNAB1, KCNE4, KCNMA1, KCNMB1, KIAA0040, KLHL23, LBH, LDAF1, LDB3, LDHB, LDOC1, LGALS1, LGALSL, LGI4, LINGO1, LITAF, LMO4, LMOD1, LPP, LRRC10B, LTBP1, MAGED2, MAP1B, MAP3K20, MAP3K7CL, MAP7D3, MAPRE2, MARK1, MDH1, MEF2D, MFAP4, MFGE8, MGST3, MICAL1, MICAL2, MICU3, MOB2, MRGPRF, MRPS6, MSRB1, MSRB2, MSRB3, MT-ATP6, MT-CO1, MT-CO3, MT-CYB, MT-ND3, MT-ND4, MT1A, MT1E, MT1M, MT1X, MT2A, MTHFD2, MUSTN1, MXI1, MYH11, MYL6, MYL9, MYLK, MYOCD, MYOM1, NAF1, NBEAL1, NCS1, NDN, NDRG2, NDUFB7, NDUFB8, NET1, NEXN, NFASC, NFIL3, NMD3, NME4, NOTCH3, NPNT, NPY1R, NR4A1, NR4A2, NR4A3, NRGN, NRIP2, NT5C3B, NT5DC2, NTF3, NTRK2, NTRK3, NUDT4, NUPR1, OAT, OAZ2, ODC1, OGN, OR51E1, PABIR1, PACSIN2, PACSIN3, PALLD, PARM1, PBXIP1, PCBD1, PCSK7, PDCL3, PDE1A, PDE3A, PDE4DIP, PDE5A, PDGFA, PDGFRB, PDK4, PDLIM3, PDLIM5, PDLIM7, PDZRN3, PEBP1, PGAM2, PGF, PHLDA2, PHLDB2, PIP5K1B, PLAC9, PLCE1, PLEKHG3, PLEKHO1, PLN, PLP2, PMEPA1, PMM1, PMVK, PNMA1, PNRC1, PPM1L, PPP1CB, PPP1R12A, PPP1R12B, PPP1R12C, PPP1R14A, PPP1R1A, PRELP, PRKG1, PRMT9, PTEN, PTGIR, PTK2, PTN, PTP4A3, RAB20, RAB31, RAB34, RAMP1, RARRES2, RASD1, RASGRP2, RASL11A, RASL12, RBM24, RBPMS, RBPMS2, RCAN2, RERG, RERGL, RGS16, RGS5, RGS6, RHOB, RHOQ, RND3, RNF152, ROCK1, RPL7, RPS10, RRAD, RYR2, S100A4, S100A6, S1PR3, SBDS, SBSPON, SCN3A, SDC2, SELENOM, SERPINF1, SERPINI1, SETBP1, SGCA, SH3BGRL, SH3RF3, SLC22A3, SLC25A4, SLC2A4, SLC38A1, SLC38A11, SLC7A2, SLC8A1, SLIT3, SLMAP, SMARCD3, SMIM3, SMOC2, SMTN, SNCG, SNTA1, SNTB1, SOD3, SORBS1, SORBS2, SORT1, SOX5, SOX6, SPARCL1, SPEG, SRL, SSBP2, SSPN, SURF1, SUSD2, SUSD5, SVIL, SYNM, SYNPO2, SYTL2, TAGLN, TBC1D1, TBL1X, TBX18, TBX2, TEAD3, TENT5B, TESC, TGFB1I1, TGFBI, THBS1, THRA, TIPARP, TLN1, TMEM38B, TMEM47, TMEM51, TNFRSF12A, TNS1, TOB1, TOB2, TPM1, TPM2, TPPP3, TRIP6, TSC22D1, TSC22D3, TSPAN8, TSPYL2, TTLL7, TWSG1, UBA2, UGP2, UQCC5, UQCRB, USP2, VASN, VCL, VEGFB, VSTM4, WDR1, WFDC1, WFDC2, WTIP, ZBTB16, ZBTB7C, ZEB2, ZFAND5, ZFHX3, ZNF331, ZNF703

Column: Table1.xlsx-Table_S9-Barnett_PanTissue_brain_art_smc
Genes (482): ABL1, ACTA2, ACTB, ACTC1, ACTG2, ACTN1, ACTN4, ADARB1, ADCY5, ADGRL3, ADIRF, ADK, AEBP1, AGBL3, AKAP1, AKAP12, AKAP6, ALDOA, ALKAL2, AMIGO2, ANGPT1, ANGPTL1, ANKHD1, ANKS1B, ANTXR1, ANXA6, AOC3, APBB2, APOO, ARHGAP10, ARHGEF10L, ARID1B, ARID5B, ASPN, ASXL1, ATF3, ATP1B1, ATP2A2, ATXN1, BCL6, BGN, BMPR1A, BRAF, BRD2, BTBD9, C11orf96, C12orf75, CACNA2D1, CACNA2D3, CACNB2, CALD1, CALM2, CAMK2D, CAMK2G, CAP2, CASQ2, CAVIN3, CBX6, CCDC107, CCDC3, CCND2, CD151, CDH6, CDKAL1, CEBPB, CFL2, CHCHD10, CHSY3, CKB, CLIC4, CMSS1, CNN1, CNNM2, COBLL1, COL12A1, COL14A1, COL18A1, COL1A1, COL1A2, COL3A1, COL4A2, COL6A2, COL8A1, COXFA4, CPE, CPEB2, CPEB4, CPED1, CRIM1, CRIP1, CRY1, CRYAB, CSRP1, CSRP2, CTNNA3, CTNNB1, CYFIP2, CYTIP, DAAM2, DACT3, DBNDD2, DCN, DDIT3, DDR2, DES, DKK3, DLG2, DMD, DMPK, DNAJB1, DOCK10, DSTN, DTNA, EBF1, ECM2, EDIL3, EEF1G, EFHD1, EGR1, EIF4A1, ELF2, ELL2, ELOVL5, ENAH, EPS8, ERBB4, ERO1B, ERRFI1, ESD, ETV6, EXOC6B, EXT1, FABP3, FAF1, FAM107B, FAM13C, FAT1, FBLIM1, FBXL17, FBXL7, FBXO11, FBXO32, FCHSD2, FER, FEZ2, FGD4, FHL1, FHL5, FIBIN, FILIP1, FILIP1L, FLNA, FN1, FNDC3A, FNDC3B, FOS, FOSB, FOXC1, FOXC2, FRY, FRZB, FXYD1, GAB1, GABARAP, GADD45B, GADD45G, GALNT17, GBE1, GEM, GLIPR1, GLS, GMDS, GPHN, GPNMB, GPRC5A, GULP1, HCFC1R1, HEXIM1, HEY2, HIP1, HIVEP2, HOMER1, HSP90AA1, HSPA1A, HSPA1B, HSPA2, HSPA6, HSPA8, HSPB1, HSPB6, HSPB7, HSPB8, HSPH1, HYPK, ID2, ID4, IER3, IER5L, IGFBP2, IGFBP7, ILK, INHBA, INPP4B, INPP5A, INTS6, IRAG1, ITGA7, ITGA8, ITIH5, ITPR1, JAG1, JPH2, JUNB, KANK2, KANSL1L, KCNA5, KCNAB1, KCNMA1, KCNMB1, LAMC1, LBH, LDB3, LDHC, LGALS1, LMO4, LMOD1, LPP, LTBP1, MAGED2, MAML3, MAP1B, MAP2, MAP3K20, MAP3K5, MAP3K7CL, MAP7D3, MAPRE2, MARK1, MATR3, MBD5, MBNL1, MEGF9, MFAP4, MFGE8, MILR1, MKLN1, MNDA, MPP7, MPRIP, MRPS24, MSRB3, MT-ATP6, MT-CO1, MT-CO2, MT-CO3, MT-CYB, MT-ND1, MT-ND2, MT-ND3, MT-ND4, MT-ND5, MTHFD1L, MUSTN1, MXI1, MYH11, MYL9, MYLK, MYOCD, MYOM1, NAALADL2, NAF1, NAMPT, NBEAL1, NCALD, NCOA1, NET1, NEXN, NFE2L3, NFIA, NFIL3, NME2, NOTCH2, NOTCH3, NPTN, NR2F2, NR4A1, NR4A2, NR4A3, NT5DC3, NTN1, NTN4, NTRK2, NTRK3, NUDT4, OAT, PALLD, PAM, PARD3, PARD3B, PARM1, PAWR, PCED1B, PCGF5, PDE1A, PDE1C, PDE3A, PDE4C, PDE4D, PDE4DIP, PDE5A, PDGFA, PDGFC, PDK3, PDLIM5, PDLIM7, PDZRN3, PDZRN4, PEBP1, PHACTR1, PHLDA2, PHLPP1, PICALM, PLCB4, PLEKHG2, PLEKHO1, PLN, PLS3, PMEPA1, POLG2, PPFIA2, PPP1CB, PPP1R10, PPP1R12A, PPP1R12B, PPP1R14A, PPP1R3C, PRELP, PRKAR1A, PRKG1, PRKN, PRUNE2, PTBP2, PTGIS, PTK2, PTPRG, PTPRK, PXDC1, RABGEF1, RALGAPA1, RAMP1, RARRES2, RASAL2, RASL12, RASSF3, RBFOX2, RBKS, RBMS3, RBPMS, RBPMS2, RCAN2, RERGL, RGS16, RGS5, RGS6, RHOQ, RNASE4, RNASEK, RND3, RNF150, RNF152, ROCK1, ROCK2, ROR1, RPL17, RPS10, RRAD, RRAS, RYR2, S100A4, S1PR3, SAMD4A, SBSPON, SDC2, SDK1, SELENOM, SEMA4A, SESN3, SESTD1, SETBP1, SGCA, SGCD, SGIP1, SH3BGRL, SH3RF1, SH3RF3, SIK3, SIPA1L1, SLC10A1, SLC22A3, SLC38A11, SLC38A2, SLC4A7, SLC8A1, SLIT3, SLMAP, SLX9, SMTN, SMURF1, SNTA1, SOD3, SORBS1, SORBS2, SORT1, SOX5, SOX6, SPEG, SSBP2, SSBP3, SSPN, STAG1, STK3, STK38L, STMN1, STRN3, SULF1, SUSD5, SVIL, SYNM, SYNPO2, SYTL2, TAGLN, TASP1, TBL1X, TBL1XR1, TBX18, TCF12, TCF7L2, TENT5B, TGFB1I1, THBS1, TLE4, TMEM38B, TMEM47, TNFAIP8, TNS1, TOB1, TOMM6, TPM1, TPM2, TRIO, TSC22D1, TSC22D2, TSPAN8, TTLL7, TWSG1, UBA2, UBE2E2, UBE2H, UBE2S, UBR1, UNC13C, UNC5C, UTRN, VCL, VEGFB, VGLL3, VIM, VMP1, WAC, WDR1, WFDC1, WTIP, YAP1, ZEB2, ZFAND3, ZFHX3, ZIC1, ZMYM2, ZNF331, ZNF703, ZSWIM4, ZSWIM6

Column: Table1.xlsx-Table_S9-Barnett_PanTissue_cap_pc
Genes (433): A1BG, ABCA1, ABCA5, ABCA6, ABCA8, ABCC9, ACE2, ACSS3, ACTA2, ADA, ADAM33, ADAMTS12, ADAMTS4, ADAMTSL3, ADAP2, ADCY3, ADCY5, ADCY6, ADCYAP1R1, ADGRB3, ADH1B, ADIRF, ADISSP, ADRA2A, ADRA2B, AGAP1, AGAP2, AGT, AGTR1, AIFM2, AJUBA, ALDH1L2, ANGPT4, ANO1, ANXA6, APOD, APOE, ARHGAP10, ARHGAP15, ARHGAP42, ARHGAP6, ARHGDIB, ARHGEF17, ARHGEF25, ASAH1, ASPA, ASPN, ATIC, ATP1B2, AVPR1A, AXL, B3GAT2, B4GALNT1, BATF3, BCHE, BGN, BMP5, BOC, BST1, C11orf96, C1R, C1S, CACNA1H, CALD1, CAMK2N1, CBFA2T3, CCDC102B, CCDC184, CCL8, CCR10, CD163L1, CD248, CD36, CD38, CD44, CDC42EP4, CDH6, CEBPB, CERS6, CHCHD10, CHODL, CHRD, CHST2, CLEC11A, CLMN, CLPS, CLSTN2, CNGA1, CNR1, CNTN4, COCH, COL1A1, COL1A2, COL25A1, COL27A1, COL3A1, COL5A2, COL5A3, COL6A1, COL6A2, COL6A3, COLEC11, COLGALT2, COX4I2, COXFA4L2, CPE, CPM, CRISPLD2, CSPG4, CST3, CTSC, CXCL12, CXCR4, CYCS, CYGB, CYP4X1, CYSLTR2, CYTH3, DAAM2, DCBLD1, DCLK3, DCN, DDIT4L, DENND2A, DLX5, DNAJC12, DNAJC27, DPY19L2, DSE, DTX3, DZIP1, EBF2, ECHDC3, ECM1, ECM2, EDA, EDNRA, EDNRB, EFHD1, EGFLAM, ELOVL2, EMILIN1, EMX2, ENPEP, ENPP1, ENTPD2, EPB41L1, EPHA3, EPHB6, EPHX1, EPOR, EPS8, EPS8L1, EZR, F10, F3, FABP4, FABP5, FADS2, FAM162A, FAM162B, FBLIM1, FBLN1, FGF1, FGF7, FHL2, FHL3, FHL5, FIGN, FILIP1L, FOXF2, FOXS1, FRMD3, FSTL3, FXYD1, FXYD6, GAS6, GATM, GBGT1, GDF11, GGT5, GIPR, GJA4, GJC1, GNG2, GPAT2, GPM6B, GPR176, GPRIN3, GRK5, GSC, GSTM3, GUCY1A1, GUCY1A2, GUCY1B1, HAAO, HAPLN2, HDDC2, HES4, HEYL, HGF, HIC1, HIGD1B, HMGCLL1, HMOX2, HNMT, HOPX, HOXC6, HOXC9, HRC, HSPA12A, HSPB2, HTR1F, ICOSLG, IGFBP2, IGFBP5, IGFBP6, IGFBP7, IMPA2, INAFM1, INKA2, INPP4B, IRAG1, IRX2, ISYNA1, ITGA7, ITGB1, ITIH5, ITM2C, KCNE4, KCNJ8, KIRREL1, KLHDC8B, KLHL23, LAMA4, LAMB1, LDB3, LDHB, LGALS1, LGALS3BP, LGI4, LHFPL6, LIN7A, LMO3, LPIN3, LPL, LRP1, LRRC17, LURAP1L, LZTS1, MAMDC2, MAP1A, MAP1B, MAPK10, MAPRE3, MCM10, MEIS3, MFGE8, MME, MOCS1, MPZ, MSC, MT1A, MT1G, MT2A, MTHFD2, MUC3A, MXRA8, MYL9, MYO1B, NCK2, NCKAP5, NDN, NDRG2, NEURL1B, NFASC, NFATC4, NGF, NGFR, NID1, NID2, NIT2, NMD3, NOTCH3, NR1H3, NR2F2, NT5C, NT5DC2, OAZ2, ODAD3, OLFM2, OLFML1, P2RY14, PACSIN2, PACSIN3, PAG1, PARM1, PAWR, PCDH9, PCOLCE, PCSK1N, PDE1B, PDE1C, PDGFRB, PDZD2, PEAR1, PGF, PHLDA1, PKDCC, PLA2G5, PLAC9, PLCE1, PLCL1, PLEKHA4, PLEKHG3, PLEKHH2, PLEKHH3, PLOD1, PLXDC1, PMEPA1, PPFIBP2, PPP1R14A, PRKG1, PROCR, PRR16, PRRX1, PTEN, PTGDR2, PTGER1, PTGER2, PTGER3, PTGIR, PTH1R, PTPN13, PTPN9, QPRT, RAB6B, RALGPS2, RARRES2, RASD1, RASD2, RASGRP2, RASL11A, RASSF4, REM1, RERG, RETREG1, RGL3, RGMA, RGS16, RGS5, RHOBTB3, RIPOR3, RNF152, RTN4RL2, RUNX1, S1PR3, SCGN, SCN3A, SCN4B, SCN7A, SELENBP1, SEMA4B, SEMA5A, SEMA5B, SERPINF1, SERPING1, SEZ6L2, SFRP2, SGCE, SGIP1, SH3KBP1, SH3RF1, SHISA6, SLC12A2, SLC16A12, SLC2A4, SLC35B2, SLC39A6, SLC43A3, SLC4A11, SLC6A1, SLC7A2, SMARCD3, SMIM3, SMOC2, SMPDL3A, SMTNL2, SNX31, SOD3, SPARC, SPARCL1, SPECC1, SPRED1, SPRY2, SSTR2, STEAP4, STK39, STOX1, SUCNR1, SYDE1, SYNGR1, SYTL2, TAGLN, TBX2, TCEAL7, TCF21, TESC, TGFB1I1, TGFB3, TGFBI, THBS4, THY1, TIMP1, TMC4, TMEM273, TMEM74B, TNFRSF21, TPM2, TPPP3, TRNP1, TRPC6, TRPV2, TTYH1, TWIST1, UBA2, VASN, VSTM4, WNT6, ZEB2, ZNF385A, ZNF641, ZP1

Column: Table1.xlsx-Table_S9-Barnett_PanTissue_fibroblasts
Genes (495): AASS, ABCA6, ABCA8, ABCA9, ABI3BP, ABL1, ACKR3, ACTA2, ADAMTS1, ADAMTS5, ADD3, ADH1B, ADH5, ADI1, AEBP1, AKAP12, ALDH1A1, ALDH1A2, ALDH1A3, ANGPTL1, ANGPTL2, ANTXR1, ANTXR2, ANXA5, AOX1, APCDD1, APOD, APOE, APP, AR, ARF4, ARHGAP10, ARHGAP21, ARID5B, ARL2, ARL3, ARMCX1, ASPH, ATF3, ATRAID, AXL, BASP1, BDH2, BEX3, BGN, BICC1, BNIP3L, BOC, BSG, C11orf96, C12orf57, C1R, C1S, C1orf21, C3, C7, CALD1, CALU, CAMK2N1, CAMLG, CAV1, CAVIN1, CAVIN3, CCDC80, CCL2, CD151, CD248, CD59, CD63, CD81, CDC42EP4, CDH11, CDK4, CDKN1C, CEBPB, CEBPD, CFD, CFH, CHD9, CILP, CKB, CLEC11A, CLIC4, CLMP, CLU, CNN3, COL12A1, COL14A1, COL15A1, COL18A1, COL1A1, COL1A2, COL3A1, COL4A1, COL4A2, COL5A1, COL5A2, COL6A1, COL6A2, COL6A3, COPZ2, COX7A1, CPE, CPQ, CPXM1, CRISPLD2, CRTAP, CRYAB, CSRP1, CST3, CTSF, CTSK, CTSL, CTTN, CXCL12, CYB5R3, CYBRD1, CYGB, CYP1B1, CYP4B1, DAB2, DBN1, DCLK1, DCN, DDAH2, DDR2, DPT, DPYSL2, DST, DSTN, DTWD1, EBF1, ECM1, EFEMP1, EFEMP2, EFHD1, EGFR, EGR1, EHD2, EID1, ELN, EMILIN1, EMP1, EMX2, EPB41L2, EPHX1, EPS8, ERRFI1, ESD, EVA1B, F10, F3, FAM114A1, FAP, FBLN1, FBLN2, FBLN5, FBN1, FCGRT, FERMT2, FGF7, FGFR1, FHL1, FILIP1L, FKBP10, FKBP7, FMOD, FN1, FSTL1, FSTL3, FXYD1, GADD45B, GALNT15, GAS1, GAS6, GCSH, GEM, GFPT2, GGT5, GINM1, GJA1, GLUL, GNG11, GPNMB, GPRC5A, GPX3, GPX4, GPX8, GSN, GSTM3, HAND2, HDLBP, HIC1, HOXA10, HSPB6, HSPG2, HTRA1, HTRA3, ID3, ID4, IFITM3, IGF1, IGFBP2, IGFBP3, IGFBP4, IGFBP5, IGFBP6, IGFBP7, IL1R1, IL6ST, IMPDH2, INAFM1, ISLR, ITGB1, ITGB1BP1, JUN, KANK2, KDELR1, KDELR2, KDSR, KLF4, KLF9, LAMA2, LAMA4, LAMB1, LAMB2, LAMC1, LAPTM4A, LARP6, LEPROT, LGALS1, LGALS3, LGALS3BP, LHFPL6, LIMA1, LMAN1, LMNA, LMO4, LOX, LPAR1, LPP, LRP1, LRPAP1, LRRN4CL, LTBP1, LTBP2, LTBP3, LTBP4, LUM, MAGED2, MAMDC2, MAN1A1, MAP1B, MAP1LC3A, MAP3K20, MARCKS, MARCKSL1, MDK, MEDAG, MEIS1, MFAP2, MFAP4, MFAP5, MFGE8, MGP, MGST1, MME, MMP14, MMP2, MORF4L2, MPZL1, MRFAP1, MRGPRF, MSRB2, MTCH1, MXRA7, MXRA8, MYADM, MYC, MYL9, MZT2B, NAP1L1, NBL1, NDN, NDUFS4, NEGR1, NENF, NEXN, NFIA, NFIB, NFIC, NFIX, NID1, NME4, NNMT, NOVA1, NR2F1, NR2F2, NRP1, NUCKS1, NUPR1, OAF, OAT, OGN, OLFML3, OMD, OSR2, OSTC, P4HA2, PALLD, PALM, PAM, PAMR1, PARK7, PARVA, PBX1, PCDH18, PCOLCE, PCOLCE2, PCSK5, PCYOX1, PDGFRA, PDGFRB, PDGFRL, PDIA6, PDLIM1, PDLIM2, PDLIM4, PDLIM7, PDPN, PEBP1, PGRMC1, PHLDB1, PID1, PIK3R1, PKDCC, PKIG, PLA2G2A, PLAC9, PLAGL1, PLAT, PLEKHA5, PLEKHH2, PLPP1, PLPP3, PLTP, PMP22, PODN, PPIB, PPIC, PPP1R14A, PRDX4, PRDX6, PRELP, PROCR, PRRX1, PRSS23, PSMB5, PTGDS, PTGIS, PTK7, PTMS, PTN, PTPRG, PXDN, RAB13, RAB34, RABAC1, RAMP1, RAMP2, RARRES1, RARRES2, RASD1, RBFOX2, RBMS1, RBMS3, RBP1, RBPMS, RCN1, RCN3, REV3L, REXO2, RHOB, RHOBTB3, RHOC, RHOQ, RND3, RNH1, RRAS, RRBP1, RTL8C, RTN4, RUNX1T1, S100A13, S100A6, SASH1, SCARA5, SCARB2, SDC2, SEC11A, SEC63, SELENOM, SELENOP, SERPINF1, SERPING1, SERPINH1, SESTD1, SFRP1, SFRP4, SGCB, SGCE, SH3D19, SH3PXD2A, SLC39A6, SMARCA1, SMIM14, SMOC2, SNAI2, SNTB2, SOCS3, SOD2, SOD3, SOX4, SPARC, SPARCL1, SPART, SPOCK1, SPON1, SPON2, SPSB1, SPTBN1, SPTSSA, SRPX, SRPX2, SSPN, STK3, SVEP1, SYNPO2, TAGLN, TAX1BP3, TBX3, TCEAL3, TCEAL4, TCEAL8, TCEAL9, TCF4, TCF7L2, TEAD1, TFPI, TGFB1I1, TGFBR3, TGM2, THBS2, THY1, TIMP1, TIMP2, TIMP3, TMEM14C, TMEM176B, TMEM230, TMEM43, TMEM45A, TMEM9, TMEM98, TMT1A, TNS2, TNXB, TPM1, TPM2, TPST1, TRIOBP, TRIP6, TSHZ2, TSKU, TSPAN4, TUBA1A, TUBB, TWIST2, UAP1, UGDH, VAMP5, VASN, VCAN, VGLL3, VIM, VIT, VKORC1, YBX3, YIF1A, ZBTB16, ZBTB20, ZCCHC24, ZEB1, ZFP36L1, ZNF503

Column: Table1.xlsx-Table_S9-Barnett_PanTissue_mural_cells
Genes (491): A2M, ACTA2, ACTB, ACTG2, ACTN1, ACTN4, ADAMTS1, ADAMTS4, ADAMTS9, ADCY3, ADCY5, ADI1, ADIRF, AEBP1, AGT, AKAP1, AKAP12, AKAP6, ANGPT1, ANGPT2, ANGPTL1, ANTXR1, ANXA6, AOC3, APBB2, APOLD1, ARHGAP10, ARHGAP29, ARHGAP6, ARHGEF17, ARHGEF25, ARHGEF7, ARID5A, ARID5B, ARL2, ARL3, ARPC1A, ASPN, ATF3, ATP1A2, ATP1B2, ATP2A2, ATP2B4, AVPR1A, AXL, BCAM, BEX3, BGN, C11orf96, C12orf57, C12orf75, C1QTNF1, C1orf54, C5orf24, CACNA1H, CACNB2, CALD1, CALM2, CAMK2G, CAMK2N1, CAMTA1, CAP2, CAPZA2, CASQ2, CAV1, CAV2, CAVIN1, CAVIN3, CBX6, CCDC107, CCDC3, CCL2, CCND1, CD151, CD59, CD63, CD9, CDC42BPA, CDH6, CDKN1A, CEBPB, CEBPD, CFL2, CHURC1, CKB, CLIC4, CLMN, CLU, CNN1, CNN3, COBLL1, COL14A1, COL18A1, COL1A1, COL1A2, COL3A1, COL4A1, COL4A2, COL6A1, COL6A2, COX4I2, COX7A1, COXFA4, COXFA4L2, CPE, CPED1, CPM, CRIM1, CRIP1, CRIP2, CRISPLD2, CRYAB, CSDC2, CSPG4, CSRP1, CSRP2, CST3, CTDSPL, CYB5R3, CYSTM1, DAAM2, DACT3, DDR2, DEPP1, DES, DGKH, DIXDC1, DKK3, DLC1, DMD, DMPK, DNAJB4, DST, DSTN, DTNA, DYNC1I2, EBF1, ECM2, EDIL3, EDNRA, EFHD1, EGFLAM, EGR1, EHD2, EID1, EMILIN1, ENAH, EPAS1, EPS8, ESAM, ESD, FABP4, FADS3, FAM13C, FAM162B, FBLIM1, FBXO32, FERMT2, FHL1, FHL5, FILIP1, FILIP1L, FLNA, FN1, FOXC1, FOXC2, FRY, FRZB, FXYD1, GADD45B, GADD45G, GAS6, GEM, GGT5, GJA4, GJC1, GNG11, GPRC5C, GPX3, GRK5, GSN, GUCY1A1, GUCY1A2, GUCY1B1, H2AJ, HACD1, HCFC1R1, HES1, HES4, HEXIM1, HEY2, HEYL, HIGD1B, HIP1, HRC, HSPA1A, HSPA1B, HSPB1, HSPB2, HSPB6, HSPB7, HSPB8, ID3, ID4, IER5L, IFITM3, IGFBP2, IGFBP4, IGFBP5, IGFBP6, IGFBP7, ILK, INAFM1, INPP4B, INPP5A, IRAG1, ISYNA1, ITGA1, ITGA7, ITGA8, ITGB1, ITIH5, ITM2C, JAG1, KANK2, KCNA5, KCNAB1, KCNE4, KCNJ8, KCNMA1, KCNMB1, KLF9, KLHL23, LAMA5, LAMB2, LAMC1, LAPTM4A, LBH, LDB3, LEPROT, LGALS1, LGI4, LHFPL6, LIMS2, LMCD1, LMNA, LMO4, LMOD1, LPP, LRRC32, LTBP1, MAGED2, MAP1B, MAP1LC3A, MAP3K20, MAP3K7CL, MAP4, MAP7D3, MAPRE2, MEF2C, MFAP4, MFGE8, MGLL, MGP, MGST3, MOB2, MPRIP, MRGPRF, MRPL33, MSRB3, MT1A, MT1E, MT1M, MT2A, MTHFD2, MUSTN1, MXI1, MXRA7, MYC, MYH11, MYL6, MYL9, MYLK, MYO1B, MYO1C, MYOCD, MYOM1, NBEAL1, NBL1, NCKAP1, NDN, NDRG2, NDUFA13, NDUFB7, NDUFB8, NET1, NEURL1B, NEXN, NFASC, NFIA, NFIB, NME4, NOTCH3, NPTN, NPY1R, NR2F2, NR4A1, NRGN, NT5DC2, NTN4, NTRK2, NTRK3, NUCKS1, NUDT4, NUPR1, OAT, OAZ2, OPTN, PACSIN2, PALLD, PARM1, PARVA, PAWR, PBX1, PDE1A, PDE3A, PDE5A, PDGFA, PDGFRB, PDK4, PDLIM3, PDLIM5, PDLIM7, PGF, PGM5, PHLDA2, PHLDB2, PHPT1, PICALM, PKIG, PLAC9, PLCB4, PLCE1, PLEKHO1, PLN, PLPP1, PLPP3, PLS3, PMEPA1, PPP1CB, PPP1R12A, PPP1R12B, PPP1R12C, PPP1R14A, PRELP, PRKAR1A, PRKG1, PRRX1, PSMC3, PTEN, PTK2, PTMS, PTP4A3, PTPRG, PTPRK, RAB34, RABAC1, RAMP1, RARRES2, RASAL2, RASL11A, RASL12, RBFOX2, RBMS3, RBPMS, RBPMS2, RCAN2, RERG, RERGL, RGS16, RGS5, RGS6, RHOB, RHOC, RHOQ, RND3, RNF152, ROCK1, ROCK2, RRAD, RRAS, RSU1, RTL8C, RYR2, S1PR3, SBDS, SBSPON, SDC2, SELENBP1, SELENOM, SELENOW, SERPING1, SERPINH1, SERPINI1, SETBP1, SGCA, SGCB, SGCE, SGIP1, SH3BGRL, SKP1, SLC25A4, SLC38A11, SLC38A2, SLC7A2, SLIT3, SLMAP, SMARCD3, SMIM10, SMIM3, SMOC2, SMTN, SNCG, SNTA1, SOCS3, SOD3, SORBS1, SORBS2, SORBS3, SORT1, SOX5, SPARC, SPARCL1, SPECC1, SPEG, SSBP2, STK38L, STOM, SUSD2, SUSD5, SVIL, SYNM, SYNPO, SYNPO2, SYTL2, TACC1, TAGLN, TBC1D1, TBX2, TCEAL3, TCEAL4, TCEAL9, TFPI, TGFB1I1, THBS1, TIMP1, TIMP3, TINAGL1, TJP1, TLN1, TMEM38B, TMEM47, TMTC1, TNS1, TNS2, TOB1, TPM1, TPM2, TPM4, TPPP3, TSC22D1, TTLL7, TUBB6, TWSG1, UBA2, UTRN, VASN, VCL, VIM, WDR1, WFDC1, WTIP, YAP1, YBX3, YWHAH, ZBTB16, ZBTB38, ZEB2, ZFHX3, ZFYVE21, ZNF703
